Paper: PMC7108734
Source: Rummagene, which extracts columns of genes from supplementary tables. Genes are given as human symbols even where the study used another organism, and not in the table's order.

Column: pone.0230884.s003.xlsx-DMRs-RefSeq_gene_s_if_DMR_is_within_gene_body
Caption: Bumphunter identified 223 differentially methylated regions associated with TNFa treatment, all hypomethylated (**S2 File**)  Differentially methylated regions identified by bumphunter.Columns are: chromosome, start position, and end position of the region; value = average of the estimated regression coefficient; area = the absolute value of the sum of estimated coefficients for the region; L = the number of probes in the region; clusterL = the number of probes in the cluster (not all probes in the cluster are necessarily included in the region); p.value = p value for differential methylation; fwer = p value for differential methylation corrected to account for the family-wise error rate. The remaining columns identify genes that (1) contain a DMR in the gene body or (2) have 5’ untranslated regions (5’ UTRs) within or near a GH promoter containing a DMR. The second sheet shows traits associated with SNPs in genes with DMRs in their promoters (“promoter DMRs,” or pDMRs).(XLSX)  Click here for additional data file
Genes (114): ADAM12 ADGRV1 ADHFE1 ALOX5AP APPL2 ARHGAP12 ARHGEF3 ARID5B ART3 BCL2A1 BTN2A1 C1QTNF1 CCDC178 CCDC57 CDC42SE2 CDK6 CDKAL1 CTHRC1 CUL9 DMD DOCK10 DOCK4 DOCK9 DSE EIPR1 ETS1 ETV7 F2RL1 FAM151B FAM193B FBXW4 FLT1 FOXN3 FRMD4A GLIS3 GPBP1 HDAC9 HDGFL3 IRAK2 ITPR1 ITPRID2 JMJD1C KAZN LAMP3 LARP1B LPP LTBP1 LZTFL1 MAP3K20 MARCHF4 MARK3 MBP ME3 MGLL MSI2 MTAP MTSS1 MYO9A NADSYN1 NAV2 NCF4 NCK1 NCOA7 NDUFB8 NEURL3 NFKB1 NR5A2 OSBPL3 PDE4D PKIG PLCL2 PPM1H RAB8B RBPMS RCAN1 RFTN2 RNF216 RNH1 RRAGB RSPRY1 RUNX1 SEMA4A SH3RF3 SIK2 SIPA1L1 SLAMF8 SLC13A4 SLC38A1 SLC9A4 SPTBN1 STARD10 STAU2 STRBP SUSD5 SYNE1 TBL1XR1 TENT5A THADA TMEM131L TNIP1 TNIP2 TNIP3 TRAF1 UBE3A UBR3 USP3 VCAM1 VNN1 WDR7 XPC ZC3H18 ZNF217 ZNF366 ZNF546

Column: pone.0230884.s003.xlsx-DMRs-RefSeq_gene_s_with_nearest_5_UTR_to_GH_promoter
Genes (26): ALOX5AP ARID5B BCL2A1 CD69 CTHRC1 CXCL10 FCRLB GHRL GNA13 HDAC9 IL7R MMP9 NCOA7 NDUFB8 NEURL3 PDZK1IP1 RND1 SLAMF8 TANK TENT5A TNIP1 TNIP3 TRAF1 TTC32 VCAM1 ZNF217

Column: pone.0230884.s003.xlsx-GWAS_SNPs_in_genes_with_pDMRs-Gene_with_DMR_in_promoter
Genes (16): ALOX5AP ARID5B BCL2A1 CD69 CXCL10 FCRLB HDAC9 IL7R MMP9 NCOA7 PEDS1-UBE2V1 SLAMF8 TANK TNIP1 TNIP3 TRAF1

Column: pone.0230884.s004.xlsx-GHs_with_RELA_TFBS_and_DMR-Gene_Mapped_To_GH
Caption: that most GeneHancer elements with a DMR are known RELA TFBSs (S1 Table and **S3 File**)  Locations of geneHancer elements mapped to genes in each WGCNA module that overlap a RELA TFBS (sheet 1), or that overlap a RELA TFBS and a DMR (sheet 2).Table columns are the GH chromosome, start position, end position, WGCNA gene mapped, and WGCNA module.(XLSX)  Click here for additional data file
Genes (302): ABCA1 ABTB1 ACKR3 ACTB ADAMTS9 ADCY6 ADD1 ADHFE1 ADNP ADRA2B ALOX5AP ANKIB1 ANXA6 AP5Z1 APPL2 ARAP1 ARHGEF2 ARHGEF3 ARID2 ARID5B ARL8B ARPC4 ARRDC3 ASGR1 ATF6 ATG16L2 ATP23 ATP2B1 B4GALT3 B4GALT5 B4GALT7 BAZ1A BCDIN3D BCL6 BCL6B BHLHE40 BIRC5 BTN2A1 BTN2A2 BTN3A1 BTN3A2 C1QTNF1 C4orf46 CA12 CALHM5 CALHM6 CAMK1 CANT1 CCDC184 CCDC69 CCL2 CCNT1 CD69 CDC42SE2 CDK6 CDKAL1 CEBPB CEP95 CHCHD4 CNTRL CNTROB COIL COQ10B CTHRC1 CUL7 CUL9 CXCL10 CYTH1 DCAF13 DCPS DDX23 DDX27 DEDD DEK DHCR7 DIRAS3 DMXL2 DNAJC25 DNPH1 DONSON DPM1 DSE DUSP12 DVL2 DYNLL2 EAPP EDEM1 EDN1 EED EID2B EIF5A EIPR1 ERN1 F2R F2RL1 FAM133B FAM177A1 FAM193A FAM193B FBXW2 FCGR2B FCRLB FNIP1 FOXN3 FOXRED1 FRMD4A FSCN1 FSD1L FYN FZD6 G3BP1 GABARAPL1 GATAD1 GLIS3 GMEB1 GNA13 GNB5 GNG12 GPALPP1 GPX3 GSDME HDAC9 HERC1 HIF1AN HINT3 HS1BP3 IL15RA IL20RB IL7R INTS15 IRAK2 IRF1 ITPR1 ITPRID2 JAG1 JUN KCTD11 KCTD20 KLF4 KRIT1 LACC1 LAMC2 LGALSL LMBR1L LMBRD2 LMNA LPP LRRC41 LRRC58 LSM3 MANBA MAP3K5 MAPK13 MAPK6 MARK3 MCM2 ME3 MED6 MEF2D MEX3A MGLL MMP21 MSI2 MTAP MTSS1 MYC MYO1B NADSYN1 NAV2 NCK1 NCOA7 NDUFB8 NFKB1 NFKBIA NR5A2 NRDE2 NSMCE2 NUMBL NUP153 OGFRL1 OSBPL3 P4HA2 PAK4 PDE2A PDE4D PEDS1 PELI1 PFKFB3 PHACTR1 PICALM PLCL1 PLCL2 POC1B PODXL2 POGLUT1 POLG2 POLR2A PPM1B PPOX PPP1R8 PPP2CB PPP2R1B PPP2R3C PRSS23 PSMD5 PTPN1 PUM2 PUS3 PXDN QTMAN RABGAP1 RBM17 RBM22 RBPMS RC3H2 RCAN1 RDH10 RFTN2 RHOB RIT1 RNF114 RNF216 RNF4 RPS14 RPS27L SAMD9 SAT2 SCOC SEC13 SEMA4A SH3BP2 SH3TC1 SIK2 SIPA1L1 SIRAL1 SLC22A4 SLC25A44 SLC36A1 SLC38A1 SLC38A2 SLC39A8 SLC41A2 SLC9A8 SLC9B2 SPTBN1 SQLE SRP54 SRPRA SRSF1 STARD10 STAT4 STAU2 STRBP SUSD5 SVIL TADA3 TAL1 TANK TATDN2 TBL1XR1 TDG THADA TMEM39A TMEM43 TMOD3 TNFSF12 TNIP1 TNIP2 TPRA1 TRAF1 TRAF3IP2 TRAPPC1 TRNAU1AP TSC22D1 TSPYL1 TTC32 TYW2 UBE2D3 UBE2V1 USP21 USP3 USP36 USP42 USPL1 UTP15 VCAM1 VEZF1 VHL VPS54 WASHC4 WASHC5 WDR35 WIPI2 XAF1 XPC YY1AP1 ZEB2 ZFP36L2 ZNF217 ZNF281 ZNF300 ZNF641
